Paper: PMC12080383
Gene lists read by software from the paper's tables and supplementary files (Rummagene). Names were converted to human gene symbols, whatever the organism studied; row order is not kept.

Column: ijbsv21p3286s1.pdf-27-Gene_name
Genes (5): VHL SLC7A4 GAPDH VEGFA SLC2A1
